Source: Rummagene, which extracts columns of genes from supplementary tables. Genes are given as human symbols even where the study used another organism, and not in the table's order.

Genes (19): ACTG1, AHCY, APOB, C3, ENO1, ENO3, FLNA, FN1, HBA1, KRT1, KRT10, KRT14, KRT2, KRT9, MYH9, RBP3, TLN1, TUBA4A, TUBB
Column: v1.xml-Table_I-Gene_Symbol

Genes (8): ABCA4, BSG, PDCD4, PDCD6, PDE6C, PDGFC, PDGFRB, SLC2A1
Column: v1.xml-Table_II-Gene_Symbol

Paper: PMC10576571
